Gene lists read by software from the paper's tables and supplementary files (Rummagene). Names were converted to human gene symbols, whatever the organism studied; row order is not kept.

Genes (7): INSM1 PHF21B RNF138 SYTL4 WRNIP1 ZNF514 ZNF585B
Column: tcr-13-04-1623-supplementary.pdf-2-ID

Paper: PMC11082816
